Paper: PMC11909235
Gene lists read by software from the paper's tables and supplementary files (Rummagene). Names were converted to human gene symbols, whatever the organism studied; row order is not kept.

Column: 10142_2025_1573_MOESM1_ESM.xlsx-ALL_enrich-Cluster; 10142_2025_1573_MOESM2_ESM.xlsx-All_enrich-Cluster; 10142_2025_1573_MOESM2_ESM.xlsx-myelin_sheath-Cluster
Genes (8): C9, C3, C5, C6, C12orf57, C4A, C2, C7
